Paper: PMC3673906
Source: Rummagene, which extracts columns of genes from supplementary tables. Genes are given as human symbols even where the study used another organism, and not in the table's order.

Column: 1471-2164-14-137.nxml--Unnamed_0; 1471-2164-14-137-S1.xlsx-Isotig_data_S1-WS_conf; 1471-2164-14-137-S3.xlsx-Target_SNP_data_S5-WS_conf
Caption: their relationships to the white spruce unigenes described by Rigault et al. [16] (Table **3**)  Comparison between Douglas-fir isotigs and white spruce unigenes[16]Class*C1C2C3C4C5C6C7
Genes (6): C5 C6 C7 C3 C2 C4A
